Paper: PMC7288929
Gene lists read by software from the paper's tables and supplementary files (Rummagene). Names were converted to human gene symbols, whatever the organism studied; row order is not kept.

Column: aging-12-103203-s002..xlsx-upregulated_by_NAC1-TargetID
Caption: in cell proliferation and movement are largely down-regulated by NAC1 and BCL6 (Figure 7C, **Supplementary Table 1**)
Genes (198): ACTB, ADAM17, ADAMTS6, AGFG1, AMMECR1, ANGPTL4, ANKRD1, ANKRD37, APCDD1L, ARFIP1, ASIC1, ATP13A3, ATP6V1A, AZIN1, BIRC5, BRWD1, BST2, BZW1, CA12, CA9, CABYR, CAT, CCL20, CCN2, CCNC, CD164, CEP120, CEP170, CFB, CHMP2B, CKAP5, CLDN1, CMAS, CMPK1, CNFN, COX7A2L, COXFA4L2, CSNK1D, CSTF3, CTPS2, CTSC, CXCL1, CXCL2, CXCL8, CYB561, DBT, DCAF11, DDX21, DEFB103B, DERL1, DHRS11, DIPK1A, DNMT3B, DOK4, DPY19L1, EBI3, EIF1AX, EPDR1, EPHB1, FAM117B, FBXW2, FILIP1L, FKBP2, GLRX, GOLT1B, GTPBP3, HERPUD1, HK2, HMGB2, HMGB3, HMGN1, HMGN2, HNRNPH3, HSD11B1L, HSPA5, IFI27, IGFBP5, IL13RA2, IL6, IVD, JAG2, KDM2B, KRT81, LANCL1, LCN2, LEPR, LLGL1, LOX, LRG1, LRP8, MAG, MAMDC2, MED14, METTL3, MICAL2, MMP3, MRI1, MRPL52, MT1X, MTFR1, MTHFD2L, NCEH1, NDRG1, NDRG3, NEU2, NHLRC3, NICN1, NIP7, NKD2, NOX5, NT5DC3, OGG1, OPA1, PARM1, PDCD4, PI3, PIGF, PIM3, PKD1L2, PNPLA7, POTEE, POTEF, PPIF, PPP3CA, PRDM10, PRKRA, PROKR2, PRPF40A, PSG1, PSG2, PSG3, PSG4, PSG7, PSG9, PTGS2, RAB6A, RBBP7, RHPN2, RNF135, RNF145, RNF41, RUNX2, SAA2, SEC62, SERINC3, SERPINE1, SERTAD2, SFN, SHTN1, SLC23A2, SLC25A24, SLC37A3, SLC39A10, SLC3A2, SLC71A2, SLC7A5, SMN1, SMN2, SNX1, SOD2, SPINK13, SRGN, SRXN1, ST6GALNAC3, STK26, STMN1, STT3A, STT3B, STXBP1, SUCLA2, TDG, TGFA, TGM2, TMED10, TMEM158, TMEM45A, TMEM80, TNIP3, TSEN15, TSPAN17, TUBB2B, TVP23B, TXNRD1, UBA52, UBA6, UCN2, UPK1A, UQCR11, VEGFB, VGF, WASHC1, WWP1, XPOT, YDJC, ZBTB25, ZHX1, ZMYM2, ZNF512

Column: aging-12-103203-s002..xlsx-dowregulated_by_NAC1-TargetID
Caption: in cell proliferation and movement are largely down-regulated by NAC1 and BCL6 (Figure 7C, **Supplementary Table 1**)
Genes (92): ABHD11, AKAP13, AKT1S1, ATRN, CCDC146, CCDC90B, CCDC97, CDKN2C, CHKB, CILK1, CLEC2B, CLMN, COPS2, CPLX1, CYTH2, DHRS2, DICER1, DNER, DRC4, DYNLT3, EGR1, EIF4EBP2, ERCC2, F2R, F2RL3, FAM20C, FASTK, FLNA, FOXM1, GABPB1, GCSAM, GIPC1, GXYLT1, H4C14, HABP4, HAUS8, HCCS, HOXB7, IFNE, IP6K3, ITGB3BP, KCNJ10, LGALS8, LRRC26, MAP4K5, MATCAP2, ME3, MEX3D, MNAT1, MPRIP, MXRA7, MYOM1, NECAB3, NPAS2, OTULIN, PALM, PIEZO2, PPARGC1A, PPIL1, PPL, PPP2R2B, PPP2R3B, PRICKLE1, PRKACB, PRPF38A, PTGES, RAD23A, RBKS, RNF216, RPL36, SACK1H, SDHD, SETD3, SHMT1, SLC38A6, SLC68A1, SMPD1, SMYD5, SNTB1, ST3GAL5, SYS1, TBC1D16, TCF19, TMC7, TMEM184B, TMEM198, TOX2, TUT4, XKR8, ZBTB20, ZNF280D, ZNF322

Column: aging-12-103203-s002..xlsx-upregulated_by_BCL6-TargetID
Caption: in cell proliferation and movement are largely down-regulated by NAC1 and BCL6 (Figure 7C, **Supplementary Table 1**)
Genes (149): ADGRE1, ADORA2A, AGFG1, AMMECR1, ANGPTL4, ANKRD37, APCDD1L, APOE, ARFIP1, ATP6V1A, AZIN1, BAIAP2, BBS10, BCL6, BHLHE40, BIRC3, BNIP3L, BRSK1, C1QTNF6, CA12, CA9, CANX, CCL5, CD300C, CD68, CD79B, CDCP1, CFB, CLDN1, CLIC3, COQ8B, COXFA4L2, CPEB4, CSDE1, CTNNB1, CXCL2, CXCL8, CYP26B1, CYP4B1, DCAF11, DCP2, DDB1, DNAJC25-GNG10, DPM2, DPP3, EIF4G2, ELL2, ENO2, EPCAM, F2RL2, FHIP2B, FILIP1L, GAL3ST1, GBE1, HDAC11, HIPK2, HPCAL1, IFI27, IGFBP1, IGFBP5, IL13RA2, IL2RB, IL6, INSIG2, IRAK2, KIF5C, KLF10, KYNU, LAMP2, LCP1, LIN7C, LOX, MAFG, MAG, MFSD1, MIER2, MLKL, MLLT11, MMP3, MORC3, MT1X, MTX3, NBR1, NDRG1, NFX1, NOL3, NOMO1, OPA3, P4HA2, PARP3, PAX7, PEX19, PFKFB4, PGAM4, PI3, PIK3C2A, PIM3, PLAT, PLAU, PLCXD1, PLEKHJ1, PLPP1, PPM1A, PROKR2, PSG2, PSG9, PSPC1, PTGS2, RAB22A, RAB8A, REEP3, RFFL, RNF114, RNF4, SCML2, SERPINA3, SGK1, SLC25A24, SLC2A1, SLC35H1, SLC37A3, SLC43A3, SMS, SOD2, SPAG4, SRGN, STC1, SYTL2, TIMP2, TIMP4, TNF, TNFRSF14, TNIP3, TNPO1, TSPAN14, TUBGCP2, TXNDC5, UBC, UBE2W, UBQLN2, UGGT1, VGLL4, WDFY1, WDR13, WFDC3, ZBTB25, ZCCHC4, ZNF467, ZP1

Column: aging-12-103203-s002..xlsx-downregulated_by_BCL6-TargetID
Caption: in cell proliferation and movement are largely down-regulated by NAC1 and BCL6 (Figure 7C, **Supplementary Table 1**)
Genes (72): ABAT, AGO3, ANP32A, AQP11, ARL17B, ASB13, BBIP1, BLMH, CBS, CCDC90B, CHCHD4, COMMD8, DENND1A, DICER1, DMAC2L, E2F1, EAF1, EIF4EBP2, ENDOG, ENOX2, FAM86B1, FASTK, FBXW4, FGF17, HIF1AN, IP6K3, ITGB3BP, KCNJ2, KMT2E, KRT75, MAP4K5, MAPK9, MATCAP2, MED7, METTL21A, MOV10L1, MPC1, MPRIP, MSH2, MSI2, NAMPT, NDUFAB1, NPAS2, NPL, OGFRL1, OPRD1, PDE8B, POLR3E, PPIL1, RAD51B, RASSF6, ROR1, SDHD, SEPTIN3, SETD3, SHMT1, SLC16A10, SLC38A6, SLC68A1, SLF1, SNCB, SOCS2, ST6GALNAC2, STAP2, TBC1D16, TFEC, TSEN15, TSLIG3B, VPS37A, XPR1, ZNF618, ZNF680

Column: aging-12-103203-s002..xlsx-IPA_genes_regulated_by_both-Molecules
Caption: in cell proliferation and movement are largely down-regulated by NAC1 and BCL6 (Figure 7C, **Supplementary Table 1**)
Genes (18): AZIN1, CFB, CLDN1, CXCL8, EIF4EBP2, IGFBP5, IL6, IP6K3, LOX, MAG, MAP4K5, MMP3, MPRIP, PTGS2, SDHD, SHMT1, SOD2, SRGN

Column: aging-12-103203-s002..xlsx-IPA_genes_downregulated_by_both-Molecules
Caption: in cell proliferation and movement are largely down-regulated by NAC1 and BCL6 (Figure 7C, **Supplementary Table 1**)
Genes (6): EIF4EBP2, IP6K3, MAP4K5, MPRIP, SDHD, SHMT1
